Paper: PMC7295610
Gene lists read by software from the paper's tables and supplementary files (Rummagene). Names were converted to human gene symbols, whatever the organism studied; row order is not kept.

Column: LSA-2020-00678_TableS4.xlsx-GeneL2019-Musc-up05
Genes (1770): ABCA10, ABCA8, ABCE1, ABCG2, ABHD14B, ABI3BP, ABRAXAS1, ACAN, ACSBG2, ACTC1, ADAM12, ADAMTS12, ADAMTS14, ADAMTS16, ADAMTS2, ADAMTS20, ADAMTS5, ADAMTS6, ADAMTSL1, ADAT2, ADD3, ADGRA1, ADGRA3, ADGRB2, ADGRF3, ADGRG2, ADGRL1, ADGRL2, ADGRL3, ADGRV1, ADORA1, ADRA1A, ADTRP, AEBP1, AFAP1, AGBL3, AGPAT5, AGTR2, AHI1, AHR, AJUBA, AK5, AKAP11, AKNAD1, ALCAM, ALDH18A1, ALDH3A1, ALG10B, ALG13, ALG8, ALKAL2, ALKBH2, ALMS1, ALPK1, ALX1, AMOTL1, ANGPT2, ANGPTL1, ANKAR, ANKDD1A, ANKRA2, ANKRD1, ANKRD10, ANKRD13A, ANKRD13B, ANKRD18B, ANKRD36, ANKRD36C, ANP32A, ANP32B, ANTXR1, ANTXR2, ANXA1, ANXA2, ANXA5, AP3S1, APEX1, APOBEC3C, APOF, APOL4, ARF4, ARGLU1, ARHGAP20, ARHGAP24, ARHGAP28, ARHGAP36, ARHGAP39, ARHGAP42, ARHGEF12, ARHGEF2, ARHGEF9, ARK2C, ARL15, ARL3, ARL4A, ARL4C, ARL6IP5, ARLN, ARMCX1, ARMCX2, ARMCX4, ARPP21, ARSD, ASAH2B, ASAP1, ASCC3, ASCL5, ASIC1, ASPN, ASTE1, ASTN2, ATAD2B, ATF5, ATG3, ATM, ATP10A, ATP11C, ATP1B2, ATP2B3, ATP6AP2, ATXN3, AXL, B3GALNT1, B3GALT6, B3GNT9, B4GALNT4, BANK1, BASP1, BAZ1A, BBC3, BBOF1, BCAS1, BCAS4, BCAT1, BCCIP, BCHE, BCL2L1, BCL3, BDH2, BDKRB2, BEST3, BEX1, BEX2, BEX3, BEX4, BIRC3, BMP2K, BMP5, BNIP3L, BRIX1, BRSK1, BRWD3, BSN, BTAF1, BTF3, BTF3L4, BTG1, BTG3, C10orf95, C11orf65, C11orf71, C12orf76, C14orf132, C17orf58, C18orf54, C19orf67, C19orf81, C1QTNF2, C1QTNF3, C1QTNF4, C1QTNF6, C1QTNF7, C1R, C1orf105, C20orf96, C2CD5, C2orf15, C3, C3orf62, C4orf46, C4orf51, C5orf15, C5orf24, C5orf34, C5orf63, C6orf52, C7, C9orf43, C9orf85, CA12, CA3, CACNB4, CACNG8, CADPS2, CAGE1, CALCB, CALCR, CALCRL, CALML3, CAMK4, CAPN5, CAPN6, CAPRIN2, CAPZA1, CARMIL1, CASP3, CASP4, CASQ2, CATSPERZ, CBLB, CCDC102B, CCDC122, CCDC14, CCDC146, CCDC15, CCDC150, CCDC169, CCDC170, CCDC191, CCDC30, CCDC34, CCDC38, CCDC59, CCDC8, CCDC80, CCDC82, CCDC88A, CCDC90B, CCN1, CCNA2, CCNC, CCND2, CCNG2, CCNH, CCNL1, CCNT2, CCP110, CCR7, CD200, CD226, CD248, CD28, CD47, CD82, CDC123, CDC14A, CDC14B, CDC25B, CDC42, CDC42BPG, CDC42EP1, CDC42EP3, CDC7, CDH1, CDH11, CDH19, CDH2, CDK14, CDK15, CDK5R1, CDKL3, CDKN1A, CDON, CEACAM16, CELF2, CELSR1, CENPH, CENPK, CENPU, CEP120, CEP126, CEP128, CEP15, CEP290, CEP41, CEP57, CEP95, CERCAM, CERS5, CETN2, CFAP20, CFAP36, CFAP44, CFAP47, CFAP57, CFAP68, CFAP91, CFDP1, CFH, CHEK2, CHI3L1, CHN1, CHODL, CHRDL1, CHRM3, CHRNA1, CHRNG, CILP, CIRSR, CKAP2, CKS2, CLCN5, CLDN11, CLDND2, CLEC11A, CLEC1A, CLEC3B, CLIP3, CLK1, CLN5, CLOCK, CLSTN2, CLU, CMIP, CMTM5, CMTM7, CNOT2, CNPY2, CNPY4, CNRIP1, CNTN1, CNTN5, CNTNAP3, CNTNAP4, COBLL1, COL10A1, COL14A1, COL15A1, COL19A1, COL1A1, COL1A2, COL21A1, COL24A1, COL25A1, COL3A1, COL5A1, COL5A2, COL6A6, COL9A1, COLEC12, COMMD2, COMMD3, CORIN, CPA1, CPA3, CPA4, CPA5, CPAP, CPD, CPLANE1, CPNE5, CPNE8, CPSF6, CPXM1, CRABP2, CREB1, CREB3L1, CREG2, CRHBP, CRIP2, CRISPLD1, CRMP1, CRTAC1, CRYBB2, CSNK2A3, CSRNP3, CSTF3, CTDSPL2, CTSK, CXADR, CXCL14, CYBRD1, CYP26B1, CYP27B1, CYP2J2, CYSLTR1, DAB2, DACT1, DACT3, DAPP1, DCAF16, DCLK1, DCLK2, DCN, DCP1B, DCTN6, DCX, DDX10, DDX25, DDX60L, DEGS2, DENND6A, DEPDC7, DGKA, DGKH, DHRS1, DIMT1, DIPK2A, DKK3, DLGAP3, DLK1, DMTF1, DMXL2, DNAH11, DNAH12, DNAH14, DNAJB11, DNAJB7, DNAJC10, DNAJC2, DNAJC5G, DNMT3B, DOCK1, DPH5, DPT, DPY19L2, DPY19L3, DRC11, DTD2, DTL, DTWD1, DUS4L, DUSP15, DUSP4, DYNC2H1, DYNC2I2, DYNLL1, DYNLT2B, DZIP1, E2F5, EAPP, EBF1, EBF2, ECM2, EDA2R, EDIL3, EDN3, EEF1A1, EEF1AKMT3, EFCAB13, EFCAB7, EFHC1, EFNA5, EFS, EIF2AK3, EIF2S3B, ELAC1, ELAVL2, ELK1, ELMOD2, ELN, ELOVL6, EME1, EMP3, EMX2, ENOX1, EPB41L3, EPHA4, EPHB2, EPM2AIP1, EPS8L2, EPSTI1, ERBB3, ERCC5, ERF, ERI1, ERRFI1, ETS2, EVI2A, EXOC1, EXOSC3, EXPH5, EYA1, EZH2, F7, FABP4, FADS3, FAIM, FAIM2, FAM111A, FAM117A, FAM117B, FAM120C, FAM13A, FAM13C, FAM151B, FAM170B, FAM171B, FAM174B, FAM178B, FAM180B, FAM184A, FAM20A, FAM216A, FAM228B, FAM3C, FANCD2, FAP, FAS, FAT1, FAT2, FAT4, FBLIM1, FBLN1, FBLN5, FBLN7, FBXL2, FBXO17, FBXO22, FBXO30, FBXO36, FBXO43, FDXR, FER, FGF10, FGF18, FGF2, FGF7, FGF9, FGFBP2, FGFBP3, FGFR2, FGL2, FIBIN, FIGNL1, FKBP10, FKBP1A, FKBP7, FKTN, FLRT2, FMO1, FMR1, FOXC1, FOXC2, FOXI2, FOXO6, FOXP1, FPGT, FREM1, FREM2, FRMD1, FRMD7, FST, FSTL3, FUBP1, FUT8, FXYD3, FZD10, GABRB2, GABRE, GABRR1, GADD45A, GAL3ST4, GALNT13, GALNT17, GALNT3, GALNT7, GALNT8, GAR1, GARNL3, GASK1B, GBA3, GDAP1, GDAP2, GDF11, GDF5, GDF6, GEM, GFRA1, GFRA3, GJC3, GJD2, GLB1L, GLI1, GLI3, GLIPR2, GLMN, GLS, GLT8D2, GNA14, GNAI1, GNB3, GNL2, GOLM1, GORAB, GPALPP1, GPATCH11, GPATCH2, GPC3, GPC6, GPHRB, GPM6B, GPNMB, GPR156, GPR173, GPR37, GPR61, GPR88, GPX8, GRAMD2A, GRAMD2B, GREB1L, GRIA4, GRID1, GRIK3, GRIK4, GRIN2D, GRIN3A, GRM1, GSG1L, GSTM5, GUCY1A1, GXYLT2, H2AC25, H2AC8, H3-3A, H4C5, H4C9, HAAO, HABP4, HAS2, HDX, HEATR5B, HENMT1, HEPHL1, HERC5, HESX1, HHIP, HIF1A, HMBOX1, HMGB1, HMGB2, HMGB3, HMGCLL1, HMGN1, HMGN2, HMGN5, HNMT, HNRNPA1L2, HNRNPA3, HNRNPC, HNRNPDL, HNRNPR, HOOK1, HOPX, HOXA9, HPF1, HPRT1, HR, HRH2, HRH3, HSD11B2, HSD17B3, HSP90B1, HSPA4L, HSPB3, HTRA4, ID4, IDNK, IFI16, IFI44, IFI44L, IFITM2, IFT20, IFT25, IFT88, IGF2, IGF2BP2, IGF2BP3, IGFBP3, IGFL4, IGSF1, IGSF10, IGSF3, IKBIP, IL17B, IL17RD, IL1RAP, IL21R, IL33, ILDR2, ING4, INO80B, INPP4B, INS-IGF2, INTS6, INTS6L, IQGAP1, IRF6, ISLR, ITGA3, ITGA9, ITGB3BP, ITGB8, ITM2A, ITPR1, IZUMO1, JAM2, JAM3, JHY, KANK4, KAZALD1, KCNAB3, KCND2, KCNH8, KCNJ10, KCNJ16, KCNK17, KCNMB1, KCNMB4, KCNN3, KCTD12, KCTD6, KDELR1, KDELR3, KDM4C, KDM4E, KERA, KHDRBS1, KIAA1586, KIF20B, KIF23, KIF24, KIF2A, KIZ, KLF4, KLF5, KLHL11, KLHL2, KLHL4, KNTC1, KRABD4, KRT8, KRT80, L1TD1, LACC1, LCA5, LCN12, LDAH, LDB2, LDLRAD3, LDOC1, LEFTY2, LEKR1, LEPR, LGALS3, LGALS7, LGALS7B, LGALS8, LGR6, LHFPL6, LIMA1, LIPG, LIPJ, LMO7, LOX, LPAR1, LPAR4, LPAR6, LPXN, LRFN5, LRP11, LRP2BP, LRRC1, LRRC17, LRRC18, LRRC37A3, LRRC49, LRRC4C, LRRC7, LRRC8B, LRRCC1, LRRN1, LRRN3, LRRTM3, LRTM1, LSAMP, LSP1, LTBP1, LTK, LUC7L3, LUM, LVRN, LYPD6, LYST, MADCAM1, MAGED1, MAGED2, MAGEH1, MAGI3, MAGOH, MAGOHB, MAK16, MAL, MAMDC2, MAML3, MAN1C1, MANF, MAP1LC3C, MAP3K13, MAP3K7CL, MAP6, MAP7D3, MAP9, MAPK13, MAPK1IP1L, MAPK4, MAPRE1, MARCHF1, MARCKS, MATN2, MATR3, MBIP, MBNL3, MBOAT2, MCAM, MCM9, MCTS1, MDFI, MDK, MDM2, MEGF10, MEIS2, MEST, METTL3, MEX3A, MFAP2, MFAP4, MGP, MIB1, MICAL1, MID1, MIS18A, MITD1, MMP16, MMP19, MMP2, MMP23B, MMP24OS, MMS22L, MNAT1, MOB1B, MORC4, MOSPD2, MPV17, MRGPRF, MRPS14, MSANTD2, MSC, MSI1, MSMO1, MTBP, MTERF2, MTF2, MTFR2, MTHFD1L, MTHFD2, MTHFD2L, MTSS1, MTSS2, MTTP, MUSK, MXRA8, MYB, MYC, MYCBP, MYCL, MYCN, MYF5, MYH3, MYH8, MYL10, MYL12B, MYL4, MYL5, MYLK, MYMK, MYO15A, MYO5B, MYOCD, MYOF, MYOG, N4BP2, N4BP2L1, NAALAD2, NAALADL2, NABP1, NALF1, NANOS3, NAP1L3, NAPSA, NAV3, NBDY, NBPF1, NBPF10, NBPF11, NBPF12, NBPF14, NBPF19, NCAM1, NCAM2, NCKAP5, NCS1, NDN, NECAB1, NEGR1, NEK3, NELL2, NEMP1, NES, NFIB, NFYA, NHLH2, NIFK, NINJ1, NIP7, NKD1, NKX2-3, NLGN3, NME1, NMI, NMNAT2, NNAT, NNMT, NOL8, NOP58, NOTCH2, NOVA1, NPAS3, NPM1, NPNT, NPTXR, NR2C1, NRCAM, NRGN, NRIP3, NRK, NRSN2, NRXN1, NRXN2, NRXN3, NSMCE4A, NSRP1, NSUN6, NT5DC2, NT5E, NTM, NTNG1, NTRK2, NTRK3, NUDT11, NUF2, NUMBL, NUP35, NUP62CL, OCIAD2, ODF2, ODF2L, OFD1, OGN, OGT, OLFM2, OLFML1, OLFML2A, OLFML2B, OLFML3, OMD, OMG, OR10AD1, ORC5, ORMDL1, OSBPL8, OSR1, OSR2, OSTC, OTOF, OXER1, OXTR, P3H2, PA2G4, PABPC1, PABPC5, PAG1, PAK3, PALM2AKAP2, PAN3, PAPPA2, PAPSS1, PARD6G, PARP16, PARVA, PAX7, PCDH18, PCDH7, PCDHB10, PCDHB11, PCDHB12, PCDHB13, PCDHB14, PCDHB15, PCDHB4, PCDHB5, PCDHB7, PCDHB8, PCDHB9, PCDHGA5, PCDHGC3, PCF11, PCNX2, PCOLCE, PCSK2, PCSK9, PCYOX1L, PDCD10, PDCD4, PDE3B, PDE5A, PDE8B, PDGFC, PDGFD, PDGFRA, PDGFRL, PDIA3, PDIA5, PDZD11, PEG10, PEG3, PENK, PERP, PFKP, PFN1, PFN4, PGAP1, PGF, PGM3, PGR, PGRMC1, PHEX, PHF14, PHF21B, PHGDH, PHLDA1, PHLDB2, PHOSPHO1, PHYHIP, PHYHIPL, PI15, PIBF1, PIGB, PIK3CA, PIP5KL1, PITPNB, PKD2, PKHD1, PLAGL1, PLAU, PLCE1, PLD1, PLD4, PLEKHA2, PLEKHA5, PLEKHA6, PLEKHG4, PLK2, PLK4, PLP1, PLPP3, PLPP5, PLPPR4, PLSCR4, PLTP, PLXNB2, PMAIP1, PMP2, PMS1, PNMA6A, PNMA8A, PNN, PNPLA3, PNRC2, POC5, PODN, POGLUT2, POLE2, POLI, POLQ, POLR3F, PON2, PON3, POSTN, POU2AF3, POU2F1, POU6F2, PPAT, PPIA, PPIB, PPIL3, PPIL4, PPIP5K2, PPM1D, PPM1E, PPP1R14C, PPP1R1B, PPP2R2B, PPWD1, PRDM5, PREPL, PRICKLE1, PRKAR1A, PRKCZ, PRKD1, PRL, PRLR, PRNP, PROCR, PROS1, PROSER2, PRPF18, PRPF38A, PRPF39, PRPH, PRRG3, PRRT2, PRRT4, PRRX1, PRRX2, PRSS12, PRSS35, PRTFDC1, PRTG, PRUNE2, PSD3, PSMD10, PSMD5, PTBP3, PTEN, PTGES, PTGFR, PTGFRN, PTHLH, PTK7, PTMA, PTMS, PTN, PTPN18, PTPN2, PTPRA, PTPRD, PTPRF, PTPRN, PTPRQ, PTPRT, PTPRZ1, PTTG1, PUM2, PUM3, PUS7L, QTMAN, RAB11FIP2, RAB2B, RAB3IL1, RAB5C, RABGAP1L, RAD18, RAD51B, RAD9B, RAET1E, RAI14, RALGPS2, RANBP17, RAP2B, RAPGEF6, RARRES2, RBAK, RBBP4, RBBP8, RBM12B, RBM26, RBM45, RBMS3, RBMX2, RBP7, RCN1, RCN3, RELCH, RELN, RERGL, REXO5, RFC3, RFPL4B, RFTN2, RGR, RGS17, RGS2, RGS5, RHNO1, RIMKLB, RIN1, RINL, RMDN2, RNASE4, RNASEH2B, RND2, RND3, RNF212, RNF217, ROBO3, RPGRIP1L, RPL11, RPL15, RPL22L1, RPL23, RPL23A, RPL24, RPL26, RPL3, RPL34, RPL36A, RPL37, RPL39, RPRM, RPS24, RPS27A, RPS27L, RPS3A, RPS6KA6, RRH, RTKN2, RTL3, RTL8A, RTN4R, RTP1, RTTN, RUNX1, RUNX1T1, RYR2, S100A10, S100A11, S100A13, S100A2, S100A3, S100A4, S100B, SALL2, SAMD11, SAMD12, SAMD13, SAMD3, SAMD9L, SAXO2, SBSPON, SCAMP5, SCD5, SCFD1, SCG2, SCG3, SCHIP1, SCIN, SCLT1, SCN3B, SCRN1, SDC1, SDC2, SEC14L2, SEC31A, SELE, SELENOF, SELP, SEMA3A, SEMA3D, SEMA3F, SEMA6A, SENP7, SEPSECS, SEPTIN6, SERF2, SERP1, SERPINB12, SERPINB7, SERPINB8, SERPINI1, SERTAD2, SERTAD4, SERTM1, SESN3, SETDB2, SETMAR, SF3B6, SFRP1, SFRP2, SFRP4, SFXN2, SGCE, SGMS1, SGO2, SGPP2, SH2D4A, SH3BGRL, SH3PXD2A, SHANK1, SHD, SHFL, SHISA7, SHOX2, SHROOM2, SHROOM3, SHTN1, SIPA1L2, SKA2, SKIDA1, SLC13A1, SLC16A14, SLC16A2, SLC16A4, SLC16A6, SLC16A9, SLC22A17, SLC23A2, SLC24A1, SLC24A2, SLC25A22, SLC27A6, SLC28A2, SLC2A13, SLC30A3, SLC30A7, SLC35A1, SLC35D2, SLC35F1, SLC35G2, SLC36A1, SLC38A1, SLC38A6, SLC38A9, SLC39A10, SLC3A1, SLC44A3, SLC47A2, SLC4A10, SLC4A3, SLC66A3, SLC8A1, SLC9A9, SLC9B2, SLCO1C1, SLITRK5, SLITRK6, SLX4IP, SMAD1, SMAD9, SMARCAD1, SMARCE1, SMC2, SMC6, SMCO2, SMIM10, SMIM10L2A, SMIM15, SMIM43, SNAI1, SNAI2, SNAP25, SNCA, SNRPF, SNX18, SNX7, SOD3, SOHLH2, SORBS2, SOSTDC1, SOX11, SOX12, SOX15, SOX4, SOX8, SPAG16, SPAG17, SPAG5, SPARC, SPATA18, SPATA6, SPATA6L, SPCS1, SPDL1, SPEF2, SPICE1, SPIN1, SPIN3, SPMIP4, SPOCK1, SPON1, SPX, SQLE, SRC, SRD5A3, SRGAP1, SRGAP2, SRGAP2B, SRGAP2C, SRP72, SRPK2, SRPX, SRRM4, SRSF1, SRSF10, SRSF5, SRSF6, SSB, SSBP2, SSC5D, SSX2IP, ST6GAL2, ST7L, ST8SIA1, ST8SIA2, STAB2, STAC, STAMBPL1, STK17A, STK17B, STK26, STK32A, STMN1, STON2, STT3A, SUCO, SULF1, SUMO2, SUPT16H, SUPT3H, SUSD4, SYN1, SYNDIG1, SYNE1, SYP, SYT8, SYTL2, TACR3, TACSTD2, TAF1B, TAF1D, TAF7L, TANC2, TASOR, TATDN1, TAX1BP3, TBC1D15, TBC1D16, TBC1D32, TBCA, TBCEL, TBCK, TBX18, TCEAL1, TCEAL3, TCEAL4, TCEAL7, TCEAL8, TCEAL9, TCF23, TCF7L2, TCTA, TDP1, TECTA, TENM1, TENM4, TENT5A, TERF1, TET2, TEX22, TFAP4, TFCP2, TGDS, TGFB1, TGFB2, TGFB3, TGFBI, TGIF2, THAP2, THBS1, THBS2, THG1L, THOC1, THSD7A, THYN1, TIAM2, TICRR, TIGD1, TIGD2, TIGD6, TIMM9, TIMP1, TIMP2, TINCR, TIPE3, TLCD5, TLL1, TM4SF4, TMA16, TMC3, TMED3, TMED6, TMEFF2, TMEM116, TMEM119, TMEM123, TMEM130, TMEM132C, TMEM138, TMEM158, TMEM168, TMEM178A, TMEM198, TMEM200A, TMEM215, TMEM216, TMEM237, TMEM243, TMEM254, TMEM255A, TMEM39A, TMEM40, TMEM43, TMEM45A, TMEM50A, TMEM64, TMEM68, TMEM69, TMX3, TNFRSF12A, TNFRSF19, TNFRSF21, TNFSF13B, TNMD, TNNT2, TOP6BL, TOX, TP53, TP53I3, TP53INP1, TP63, TPGS2, TPSAB1, TPST1, TRA2A, TRAF4, TRAF5, TRAM1, TRAM1L1, TRAPPC6B, TRDMT1, TRIM38, TRIM5, TRIM55, TRIM9, TRIQK, TRMT11, TRMT112, TRMT13, TRMT5, TRNT1, TRPC1, TRPV3, TSGA10, TSGA10IP, TSHR, TSHZ2, TSPAN12, TSPYL4, TSSK3, TSTD1, TTC14, TTC23L, TTC24, TTC39C, TTC8, TTC9C, TUBA1A, TUBB6, TUG1, TUSC3, TWIST1, TXN, TXNDC12, TXNDC9, TYW1B, TYW5, UBA3, UBE2E1, UBE2E2, UBXN8, UCK2, UGCG, UGGT2, UNC5CL, UPK2, USH1C, USP44, USP51, UST, UTP25, UTS2R, VAMP1, VASH2, VCAM1, VCAN, VGLL3, VIM, VKORC1, VMP1, VPS29, VPS45, VRK1, VSIG10L, VSTM2L, VSTM4, VTCN1, VWA5A, WASF1, WASF2, WBP2NL, WDFY2, WDHD1, WDR27, WDR41, WDR5B, WDR75, WDR89, WFDC1, WNK3, WTIP, WWOX, WWTR1, XKR4, XPNPEP2, XRCC4, YAE1, YPEL1, YPEL4, ZBED11, ZBED8, ZBED8L, ZBTB35, ZBTB5, ZC2HC1A, ZC3H15, ZC3HAV1, ZC4H2, ZCCHC7, ZDHHC15, ZDHHC6, ZEB2, ZFC3H1, ZFP14, ZFP28, ZFP3, ZFP36L1, ZFP62, ZFP69, ZFP82, ZKSCAN8, ZMAT1, ZMAT3, ZNF10, ZNF107, ZNF121, ZNF135, ZNF140, ZNF141, ZNF146, ZNF195, ZNF202, ZNF207, ZNF22, ZNF222, ZNF224, ZNF226, ZNF254, ZNF26, ZNF260, ZNF268, ZNF280D, ZNF285, ZNF286A, ZNF300, ZNF302, ZNF326, ZNF329, ZNF334, ZNF33B, ZNF345, ZNF354A, ZNF367, ZNF382, ZNF385A, ZNF385D, ZNF396, ZNF429, ZNF43, ZNF430, ZNF431, ZNF441, ZNF449, ZNF461, ZNF470, ZNF471, ZNF485, ZNF487, ZNF506, ZNF512, ZNF518A, ZNF521, ZNF525, ZNF529, ZNF540, ZNF544, ZNF550, ZNF551, ZNF555, ZNF556, ZNF559, ZNF559-ZNF177, ZNF562, ZNF567, ZNF568, ZNF571, ZNF572, ZNF577, ZNF582, ZNF583, ZNF585B, ZNF594, ZNF595, ZNF596, ZNF606, ZNF608, ZNF610, ZNF655, ZNF660, ZNF662, ZNF665, ZNF667, ZNF675, ZNF677, ZNF717, ZNF721, ZNF726, ZNF736, ZNF738, ZNF773, ZNF782, ZNF789, ZNF790, ZNF793, ZNF814, ZNF823, ZNF829, ZNF83, ZNF84, ZNF841, ZNF880, ZNF90, ZNF93, ZNG1A, ZRANB2, ZSCAN1, ZSCAN12, ZSCAN16, ZSCAN18, ZSCAN26

Column: LSA-2020-00678_TableS6.xlsx-SuppTab6_-_iNPC_DESeq2-Row_names
Genes (731): ABCA1, ABCA13, ABI2, ABRAXAS1, ACAT2, ACBD3, ACER2, ACKR3, ACSL1, ACTA2, ACTR3B, ACVR2A, ADAM10, ADAMTS12, ADAMTS3, ADAMTS6, ADARB1, ADCY2, ADCY6, ADCY9, ADD2, AFG3L2, AGL, AHNAK2, AIF1L, ALG2, ALKBH2, ALYREF, AMMECR1, AMN1, ANK3, ANXA2, AOPEP, APLF, AQP1, AR, ARF4, ARFGAP3, ARHGAP26, ARHGEF25, ARL2BP, ARMCX3, ARPC3, ARRB2, ARRDC4, ARSD, ASNS, ASRGL1, ASXL3, ATF3, ATIC, ATP1B1, AVEN, AXIN2, B3GALT5, B4GALT4, BAG3, BAHCC1, BASP1, BBS12, BCAS4, BICD1, BLZF1, BMP6, BNIP3L, BPNT2, BTN2A2, C11orf24, C12orf75, C12orf76, C14orf132, C1GALT1C1, C6orf141, C8orf58, CA11, CACNA1G, CACNA2D3, CACNB2, CALB1, CALCRL, CALD1, CALU, CAMK2D, CAMKMT, CAPN2, CAPRIN2, CARF, CAST, CCDC102A, CCDC169, CCDC186, CCDC86, CD24, CD59, CD70, CD82, CD99L2, CDC42EP3, CDH11, CDK20, CDYL, CENATAC, CENPV, CEP126, CERS6, CFAP263, CFAP68, CHD3, CHODL, CHRD, CHST11, CHST12, CHST15, CHST3, CHSY1, CIART, CITED2, CKAP4, CLEC2D, CLIC2, CLIP2, CLIP4, CLMN, CLSTN3, CLTB, CLYBL, CMPK1, CMTM6, CNTNAP3, COCH, COL4A2, COL4A5, COL4A6, COL5A2, COMT, COPB1, COPB2, COQ10B, CPE, CPNE2, CPNE7, CPPED1, CPS1, CPT1C, CREB3, CREG1, CRELD2, CRISPLD1, CRPPA, CTBS, CTDP1, CYP2R1, DAPK3, DDX25, DEGS1, DENND4A, DGKH, DIPK1A, DIPK2A, DKK3, DLG3, DNAJB11, DNAJC12, DOC2A, DOCK11, DOK6, DPH3, DRAM1, DUSP10, DUSP18, DUSP3, DYM, DYNLT3, EBP, EBPL, EDEM1, EEIG2, EFNB2, EGF, EIF4E3, ELL2, EMC7, EML6, EMP2, ENDOD1, ENTPD7, EOGT, EPHX2, ERLEC1, ETV1, EVI5, EVI5L, EXO5, EXT1, F3, FAAH2, FAIM, FAM110B, FAM171B, FAM177A1, FAM229B, FAM3A, FBXL2, FBXO44, FBXO8, FERMT2, FGF13, FGF19, FGFRL1, FKBP2, FKBP5, FKBP9, FLII, FLRT3, FMO4, FUNDC2, GALNT10, GALNT12, GAS2L3, GATM, GBX2, GCAT, GCLM, GCNT2, GDF7, GDPD1, GEMIN8, GFPT2, GGCX, GGH, GINM1, GKAP1, GLDC, GLI1, GLRX, GLRX2, GMPPB, GNA11, GNAL, GNG11, GOLGA3, GOLGA8B, GOLT1B, GPC4, GPD1L, GPR137B, GPR137C, GPR180, GPR27, GPRC5B, GPRIN3, GPSM2, GPX8, GRID2, GSDME, GSTM3, GULP1, H1-1, HABP4, HDAC9, HDLBP, HERPUD1, HES2, HIRA, HS6ST1, HSP90B1, HSPA5, ID2, IDI1, IER5, IFNGR1, IFT20, IKBIP, IL13RA1, INSIG1, INSIG2, INSYN1, IP6K3, IPCEF1, ISYNA1, ITGAV, ITGB1BP1, ITGB1BP2, ITPKB, ITPRIPL2, JAK1, JMJD6, KBTBD3, KCNJ12, KCNJ8, KCNT2, KCTD1, KDELR2, KIAA1217, KLF15, KLF6, KLF7, KLRG1, KYAT3, LAMB2, LAMP2, LANCL1, LARGE1, LDB2, LGALSL, LIN28A, LIN28B, LIPA, LITAF, LIX1, LMAN1, LNPEP, LOXL2, LRIG3, LRRC49, LRRC59, LRRC8B, LRRC8C, LRRIQ1, LRRTM3, LTBP1, LYSMD3, MAGI1, MANF, MAP2K6, MAP3K8, MAP6D1, MAP7D2, MAPK14, MATCAP2, MBD2, MBLAC2, MCF2L2, MDFIC, MDM2, MED8, MEIS1, MFSD1, MGAT2, MICU3, MID2, MIPOL1, MPP2, MPZL1, MSMO1, MT1X, MTARC1, MTDH, MTM1, MTSS2, MTTP, MVD, MVK, MXI1, MYCL, MYH15, MYO10, MYO1E, MYO5B, MYO5C, NAA20, NAGPA, NANS, NAP1L3, NBPF12, NBPF3, NCAM1, NCK1, NDEL1, NDFIP2, NDRG3, NEDD4, NEFH, NEK11, NEK7, NEK8, NFIL3, NFKB1, NMNAT2, NOP16, NQO2, NR4A1, NREP, NSDHL, NTM, NUDT7, NUP62CL, OGFRL1, OPTN, OSBPL6, OSTC, OTULINL, P2RY1, P3H4, P4HB, PAIP2B, PALS2, PAPLN, PAPPA, PAPSS1, PARP16, PARVA, PCDH18, PCOLCE2, PCSK1, PDE4DIP, PDE9A, PDIA3, PDIA5, PDIA6, PDLIM5, PDPN, PDZRN3, PEA15, PELO, PER3, PFKFB3, PFN2, PGAP1, PGM2L1, PGM3, PIEZO2, PIGC, PIGH, PIK3AP1, PIP4K2A, PITPNC1, PITRM1, PKNOX1, PLAAT5, PLAGL1, PLEKHA2, PLPP3, PLXDC2, PLXNB2, PMM2, PODXL, POFUT2, POFUT4, POLR1G, POLR2L, POLR3G, POMGNT2, PON2, PPFIBP1, PPIL3, PPP1R9A, PPP3CA, PRDM1, PRDM4, PRELID3B, PREPL, PRKACB, PRKCQ, PRKD2, PRKG1, PRMT2, PROS1, PRSS23, PRXL2C, PTGR3, PTPN18, PTPRM, PTTG1IP, PTX3, PUDP, PURA, PUS1, RAB23, RAB39A, RAB40B, RABEP2, RAD50, RALGPS1, RARB, RASSF1, RBM19, RBMXL1, REEP6, REPIN1, RER1, RESF1, RGS2, RGS3, RHOB, RHPN2, RIBC2, RIGI, RNASET2, RND1, RND3, RNF125, RNF130, RNF150, RNF157, RORA, RP2, RPL39, RPN1, RPRM, RPS26, RRAGA, RRS1, RSPH9, RUNX1T1, SAMHD1, SAR1B, SAT2, SCAF8, SCARA5, SCLY, SCYL1, SDC2, SDHAF4, SEC13, SEC22B, SEC61A1, SEC61B, SEC61G, SELENOS, SEMA3C, SEPTIN6, SERINC3, SETD7, SETD9, SFXN4, SFXN5, SGMS1, SGMS2, SH3BP2, SHCBP1, SHISAL1, SHROOM4, SIAE, SIAH2, SIL1, SKP2, SLC16A10, SLC16A7, SLC20A2, SLC22A17, SLC25A21, SLC2A1, SLC30A5, SLC31A1, SLC31A2, SLC35A1, SLC35A2, SLC35B3, SLC35D1, SLC35F1, SLC35F2, SLC35F5, SLC35G2, SLC37A1, SLC38A2, SLC39A13, SLC39A8, SLC48A1, SLC7A2, SLC8A1, SLC9A6, SLC9A7, SLC9D1, SLCO5A1, SLITRK2, SLITRK6, SMARCD3, SMIM13, SMIM14, SMOC1, SMURF2, SNAP23, SNCA, SNCAIP, SNCG, SNN, SNRNP25, SNTB1, SNX21, SNX9, SOAT1, SOX4, SPACA9, SPATA20, SPATA24, SPCS2, SPINK5, SPPL2A, SPRYD7, SPSB4, SRPRB, SRRT, SSR1, SSR3, ST3GAL5, STARD10, STARD4, STARD5, STIM1, STK11IP, STON1, STRBP, STS, STT3A, STX18, STX5, SUCO, SURF4, SURF6, SUSD1, SUSD5, SVIP, SYNE1, SYTL4, TANK, TAX1BP1, TBC1D23, TBC1D4, TBL2, TDRKH, TEKT2, TENT5A, TERT, TIMM13, TIMM17A, TIMM23B, TLCD3A, TM2D2, TMED2, TMED3, TMED7, TMEM165, TMEM185A, TMEM220, TMEM255A, TMEM263, TMEM39A, TMEM43, TMEM45A, TMEM65, TMEM87B, TMEM98, TMF1, TMTC4, TMX4, TNFAIP1, TNIK, TNIP1, TOM1L1, TOMM5, TOP6BL, TPBG, TPD52, TPM4, TPST1, TRAM1, TRAM1L1, TRIM71, TRIQK, TRMT2B, TRPC6, TSC22D3, TSGA10IP, TSHZ1, TSLIG3A, TSNAXIP1, TTC3, TTC38, TTC7A, TTLL7, TWSG1, TXNDC15, TXNDC16, UACA, UAP1, UBASH3B, UGP2, UGT8, UTP20, VAMP4, VASH2, VCAN, VEGFC, VGLL4, VIM, WASHC1, WDR36, WDR54, WLS, WTIP, WWOX, XBP1, XRRA1, YDJC, YIPF5, ZBED8, ZC3H6, ZC4H2, ZDHHC2, ZFP64, ZFP82, ZIC3, ZMAT4, ZNF124, ZNF205, ZNF217, ZNF285, ZNF320, ZNF483, ZNF521, ZNF528, ZNF578, ZNF585B, ZNF589, ZNF608, ZNF626, ZNF641, ZNF658, ZNF678, ZNF682, ZNF695, ZNF732, ZNF814, ZNF821, ZNF850, ZNF862, ZNF880, ZNF883, ZNRF2, ZNRF3

Column: LSA-2020-00678_TableS6.xlsx-SuppTab6_-_iNPC_DESeq2-Symbol
Genes (733): ABCA1, ABCA13, ABI2, ABRAXAS1, ACAT2, ACBD3, ACER2, ACKR3, ACSL1, ACTA2, ACTR3B, ACVR2A, ADAM10, ADAMTS12, ADAMTS3, ADAMTS6, ADARB1, ADCY2, ADCY6, ADCY9, ADD2, AFG3L2, AGL, AHNAK2, AIF1L, ALG2, ALKBH2, ALYREF, AMMECR1, AMN1, ANK3, ANXA2, AOPEP, APLF, AQP1, AR, ARF4, ARFGAP3, ARHGAP26, ARHGEF25, ARL2BP, ARMCX3, ARPC3, ARRB2, ARRDC4, ARSD, ASNS, ASRGL1, ASXL3, ATF3, ATIC, ATP1B1, AVEN, AXIN2, B3GALT5, B4GALT4, BAG3, BAHCC1, BASP1, BBS12, BCAS4, BICD1, BLZF1, BMP6, BNIP3L, BPNT2, BTN2A2, C11orf24, C12orf75, C12orf76, C14orf132, C1GALT1C1, C6orf141, C8orf58, CA11, CACNA1G, CACNA2D3, CACNB2, CALB1, CALCRL, CALD1, CALU, CAMK2D, CAMKMT, CAPN2, CAPRIN2, CARF, CAST, CCDC102A, CCDC169, CCDC186, CCDC86, CD24, CD59, CD70, CD82, CD99L2, CDC42EP3, CDH11, CDK20, CDYL, CENATAC, CENPV, CEP126, CERS6, CFAP263, CFAP68, CHD3, CHN2, CHODL, CHRD, CHST11, CHST12, CHST15, CHST3, CHSY1, CIART, CITED2, CKAP4, CLEC2D, CLIC2, CLIP2, CLIP4, CLMN, CLSTN3, CLTB, CLYBL, CMPK1, CMTM6, CNTNAP3, COCH, COL4A2, COL4A5, COL4A6, COL5A2, COMT, COPB1, COPB2, COQ10B, CPE, CPNE2, CPNE7, CPPED1, CPS1, CPT1C, CREB3, CREG1, CRELD2, CRISPLD1, CRPPA, CTBS, CTDP1, CYP2R1, DAPK3, DDX25, DEGS1, DENND4A, DGKH, DIPK1A, DIPK2A, DKK3, DLG3, DNAJB11, DNAJC12, DOC2A, DOCK11, DOK6, DPH3, DRAM1, DUSP10, DUSP18, DUSP3, DYM, DYNLT3, EBP, EBPL, EDEM1, EEIG2, EFNB2, EGF, EIF4E3, ELL2, EMC7, EML6, EMP2, ENDOD1, ENTPD7, EOGT, EPHX2, ERLEC1, ETV1, EVI5, EVI5L, EXO5, EXT1, F3, FAAH2, FAIM, FAM110B, FAM171B, FAM177A1, FAM229B, FAM3A, FBXL2, FBXO44, FBXO8, FERMT2, FGF13, FGF19, FGFRL1, FKBP2, FKBP5, FKBP9, FLII, FLRT3, FMO4, FUNDC2, GALNT10, GALNT12, GAS2L3, GATM, GBX2, GCAT, GCLM, GCNT2, GDF7, GDPD1, GEMIN8, GFPT2, GGCX, GGH, GINM1, GKAP1, GLDC, GLI1, GLRX, GLRX2, GMPPB, GNA11, GNAL, GNG11, GOLGA3, GOLGA8B, GOLT1B, GPC4, GPD1L, GPR137B, GPR137C, GPR180, GPR27, GPRC5B, GPRIN3, GPSM2, GPX8, GRID2, GSDME, GSTM3, GULP1, H1-1, HABP4, HDAC9, HDLBP, HERPUD1, HES2, HIRA, HS6ST1, HSP90B1, HSPA5, ID2, IDI1, IER5, IFNGR1, IFT20, IKBIP, IL13RA1, INSIG1, INSIG2, INSYN1, IP6K3, IPCEF1, ISYNA1, ITGAV, ITGB1BP1, ITGB1BP2, ITPKB, ITPRIPL2, JAK1, JMJD6, KBTBD3, KCNJ12, KCNJ8, KCNT2, KCTD1, KDELR2, KIAA1217, KLF15, KLF6, KLF7, KLRG1, KYAT3, LAMB2, LAMP2, LANCL1, LARGE1, LDB2, LGALSL, LIN28A, LIN28B, LIPA, LITAF, LIX1, LMAN1, LNPEP, LOXL2, LRIG3, LRRC49, LRRC59, LRRC8B, LRRC8C, LRRIQ1, LRRTM3, LTBP1, LYSMD3, MAGI1, MANF, MAP2K6, MAP3K8, MAP6D1, MAP7D2, MAPK14, MATCAP2, MBD2, MBLAC2, MCF2L2, MDFIC, MDM2, MED8, MEIS1, MFSD1, MGAT2, MICU3, MID2, MIPOL1, MPP2, MPZL1, MSMO1, MT-CO1, MT1X, MTARC1, MTDH, MTM1, MTSS2, MTTP, MVD, MVK, MXI1, MYCL, MYH15, MYO10, MYO1E, MYO5B, MYO5C, NAA20, NAGPA, NANS, NAP1L3, NBPF12, NBPF3, NCAM1, NCK1, NDEL1, NDFIP2, NDRG3, NEDD4, NEFH, NEK11, NEK7, NEK8, NFIL3, NFKB1, NMNAT2, NOP16, NQO2, NR4A1, NREP, NSDHL, NTM, NUDT7, NUP62CL, OGFRL1, OPTN, OSBPL6, OSTC, OTULINL, P2RY1, P3H4, P4HB, PAIP2B, PAPLN, PAPPA, PAPSS1, PARP16, PARVA, PCDH18, PCOLCE2, PCSK1, PDE4DIP, PDE9A, PDIA3, PDIA5, PDIA6, PDLIM5, PDPN, PDZRN3, PEA15, PELO, PER3, PFKFB3, PFN2, PGAP1, PGM2L1, PGM3, PIEZO2, PIGC, PIGH, PIK3AP1, PIP4K2A, PITPNC1, PITRM1, PKNOX1, PLAAT5, PLAGL1, PLEKHA2, PLPP3, PLXDC2, PLXNB2, PMM2, PODXL, POFUT2, POFUT4, POLR1G, POLR2L, POLR3G, POMGNT2, PON2, PPFIBP1, PPIL3, PPP1R9A, PPP3CA, PRDM1, PRDM4, PRELID3B, PREPL, PRKACB, PRKCQ, PRKD2, PRKG1, PRMT2, PROS1, PRSS23, PRXL2C, PTGR3, PTPN18, PTPRM, PTTG1IP, PTX3, PUDP, PURA, PUS1, RAB23, RAB39A, RAB40B, RABEP2, RAD50, RALGPS1, RARB, RASSF1, RBM19, RBMXL1, REEP6, REPIN1, RER1, RESF1, RGS2, RGS3, RHOB, RHPN2, RIBC2, RIGI, RNASET2, RND1, RND3, RNF125, RNF130, RNF150, RNF157, RORA, RP2, RPL39, RPN1, RPRM, RPS26, RPSA2, RRAGA, RRS1, RSPH9, RUNX1T1, SAMHD1, SAR1B, SAT2, SCAF8, SCARA5, SCLY, SCYL1, SDC2, SDHAF4, SEC13, SEC22B, SEC61A1, SEC61B, SEC61G, SELENOS, SEMA3C, SEPTIN6, SERINC3, SETD7, SETD9, SFXN4, SFXN5, SGMS1, SGMS2, SH3BP2, SHCBP1, SHISAL1, SHROOM4, SIAE, SIAH2, SIL1, SKP2, SLC16A10, SLC16A7, SLC20A2, SLC22A17, SLC25A21, SLC2A1, SLC30A5, SLC31A1, SLC31A2, SLC35A1, SLC35A2, SLC35B3, SLC35D1, SLC35F1, SLC35F2, SLC35F5, SLC35G2, SLC37A1, SLC38A2, SLC39A13, SLC39A8, SLC48A1, SLC7A2, SLC8A1, SLC9A6, SLC9A7, SLC9D1, SLCO5A1, SLITRK2, SLITRK6, SMARCD3, SMIM13, SMIM14, SMOC1, SMURF2, SNAP23, SNCA, SNCAIP, SNCG, SNN, SNRNP25, SNTB1, SNX21, SNX9, SOAT1, SOX4, SPACA9, SPATA20, SPATA24, SPCS2, SPINK5, SPPL2A, SPRYD7, SPSB4, SRPRB, SRRT, SSR1, SSR3, ST3GAL5, STARD10, STARD4, STARD5, STIM1, STK11IP, STON1, STRBP, STS, STT3A, STX18, STX5, SUCO, SURF4, SURF6, SUSD1, SUSD5, SVIP, SYNE1, SYTL4, TANK, TAX1BP1, TBC1D23, TBC1D4, TBL2, TDRKH, TEKT2, TENT5A, TERT, TIMM13, TIMM17A, TIMM23B, TLCD3A, TM2D2, TMED2, TMED3, TMED7, TMEM165, TMEM185A, TMEM220, TMEM255A, TMEM263, TMEM39A, TMEM43, TMEM45A, TMEM65, TMEM87B, TMEM98, TMF1, TMTC4, TMX4, TNFAIP1, TNIK, TNIP1, TOM1L1, TOMM5, TOP6BL, TPBG, TPD52, TPM4, TPST1, TRAM1, TRAM1L1, TRIM71, TRIQK, TRMT2B, TRPC6, TSC22D3, TSGA10IP, TSHZ1, TSLIG3A, TSNAXIP1, TTC3, TTC38, TTC7A, TTLL7, TWSG1, TXNDC15, TXNDC16, UACA, UAP1, UBASH3B, UGP2, UGT8, UTP20, VAMP4, VASH2, VCAN, VEGFC, VGLL4, VIM, WASHC1, WDR36, WDR54, WLS, WTIP, WWOX, XBP1, XRRA1, YDJC, YIPF5, ZBED8, ZC3H6, ZC4H2, ZDHHC2, ZFP64, ZFP82, ZIC3, ZMAT4, ZNF124, ZNF205, ZNF217, ZNF285, ZNF320, ZNF483, ZNF521, ZNF528, ZNF578, ZNF585B, ZNF589, ZNF608, ZNF626, ZNF641, ZNF658, ZNF678, ZNF682, ZNF695, ZNF732, ZNF814, ZNF821, ZNF850, ZNF862, ZNF880, ZNF883, ZNRF2, ZNRF3
